Paper: PMC7587823
Gene lists read by software from the paper's tables and supplementary files (Rummagene). Names were converted to human gene symbols, whatever the organism studied; row order is not kept.

Column: main.nxml--Solute_carrier
Caption: pyrocarbonated (DEPC) treated water and sample purity and concentration were measured on a NanoDrop **2**  Gene, NCBI Reference and real-time polymerase chain reaction primer sequencesSLC7A9SLC6A19SLC7A1SLC7A5SLC43A2SLC38A1SLC38A2SLC38A7SLC16A10
Genes (9): SLC7A9, SLC38A2, SLC38A1, SLC16A10, SLC43A2, SLC7A1, SLC38A7, SLC7A5, SLC6A19
